Source: Rummagene, which extracts columns of genes from supplementary tables. Genes are given as human symbols even where the study used another organism, and not in the table's order.

Genes (59): CFTR, EIF2AK3, FGB, AVP, SERPINA7, TG, RET, INS, AQP2, UMOD, PKD2, ABCG2, ABCB4, VWF, AVPR2, INSR, SFTPC, APOB, PTH1R, PLP1, KCNQ1, MPO, PMP22, DYSF, ATP7B, RHO, PROC, ANTXR2, NPHS1, NPC1, CASR, SCN5A, SERPINC1, GJB1, GNRHR, BSCL2, KCNJ1, TYR, FBN1, KCNH2, HFE, GABRG2, GLA, ABCB11, HEXA, GBA1, SERPINF2, SERPINH1, ABCC1, SERPINI1, ABCC8, ABCC2, ATP13A2, SLC4A1, NPHS2, SERPINA1, TTR, LDLR, GABRA1
Column: v2.xml-Table_1-Gene

Paper: PMC6671943
